Paper: PMC2807994
Source: Rummagene, which extracts columns of genes from supplementary tables. Genes are given as human symbols even where the study used another organism, and not in the table's order.

Column: v1.xml-Table_1-MMR_gene_deficiency
Genes (5): MSH3, MSH6, MSH2, PMS2, MLH1
